Gene lists read by software from the paper's tables and supplementary files (Rummagene). Names were converted to human gene symbols, whatever the organism studied; row order is not kept.

Genes (31): LTK, ERBB2, FGFR1, MATK, JAK2, ITK, NTRK3, FLT4, ERBB4, IGF1R, FGFR4, TEC, YES1, EGFR, FLT3, ZAP70, PTK2, NTRK1, HCK, FRK, ERBB3, BLK, ALK, FGFR2, NTRK2, BTK, TXK, CSK, FLT1, PTK2B, KDR
Column: 41467_2021_23731_MOESM9_ESM.xlsx-Fig_S1b-Unnamed_1; 41467_2021_23731_MOESM7_ESM.xlsx-Sheet1-Unnamed_2
Caption: Measurements were performed on a PamChip Kinase Profiling Microarray System (PamStation 12, PamGene)27. Briefly, **5**  Supplementary Data 5

Paper: PMC8184753
